Gene lists read by software from the paper's tables and supplementary files (Rummagene). Names were converted to human gene symbols, whatever the organism studied; row order is not kept.

Genes (402): A2ML1, AASS, ABCA1, ABCA8, ABCB8, ABCC2, ABCD4, ABHD6, ACADVL, ACLY, ACSS2, ACTL6B, ACTL7A, ACTN1, ADAD2, ADK, AFG2B, AGL, AGXT, AK7, ALKBH8, ALOX15, ALOXE3, ALPL, AMPD3, ANK1, ANKRD44, AP2A2, AP4M1, AQR, ARHGAP10, ARHGAP21, ARHGEF18, ARSF, ARSH, ARSK, ASPSCR1, ATMIN, ATP2A3, ATP2B3, ATP7B, B3GAT3, B4GALT6, BAIAP3, BDH1, BMP1, BRPF3, BTN2A2, BTN3A3, C1QTNF2, C1RL, C1S, CA2, CACNA1B, CACNG3, CBS, CCR3, CCS, CD14, CD1E, CD207, CDH1, CDH9, CDT1, CEP120, CHAT, CHD8, CHDH, CHN2, CHRNB3, CHRND, CIT, CLASP1, CLCN1, CLCN5, CLIC5, CLPB, CLPP, CMKLR1, CNTN5, COL14A1, COL22A1, COL4A6, COL5A3, CORO2A, CPAMD8, CPVL, CR1, CRB1, CRYBA4, CRYM, CSF1R, CTDP1, CTSE, CTTNBP2, CYP24A1, CYP2C19, CYP2J2, DAG1, DAPK1, DDO, DDX42, DFFA, DGKB, DHCR7, DHFR, DHH, DHRS2, DHTKD1, DHX37, DHX40, DIAPH3, DLX4, DMBT1, DMD, DNAH14, DNAJB5, DNAJC3, DOHH, DPP7, DSC2, DSC3, DSG3, DTX2, DUSP5, DUT, E2F2, ECT2L, EDEM2, EHD1, EIF5, EIF6, ENPP1, EPN3, ERBB2, ERBB4, ERCC3, ESPNL, EXOSC10, EYA2, F10, F13A1, F2RL1, F2RL3, FANCM, FAT2, FAT4, FBXO27, FCF1, FCN1, FECH, FLAD1, FN1, FOXA2, FOXE3, FOXP1, FPGS, FSHB, G3BP2, G6PD, GABRA4, GALR3, GCK, GCSH, GFM2, GGCT, GLB1, GLDC, GLIS3, GLP1R, GLRA2, GLTPD2, GM2A, GNA14, GNAL, GRB7, GRID2, GRIK2, GRIN2D, GRK7, GRM4, GRM7, GRM8, GTF2H3, H1-2, HACL2, HADHB, HAGH, HBG2, HDAC9, HERPUD1, HK2, HMBS, HMGCLL1, HOPX, HPCAL1, HTR3A, HYAL4, IFT81, IGF2R, IGSF3, IL15, IL20RA, ITGA5, ITGA6, ITGAL, ITGAV, ITGAX, ITGB5, KANK1, KCND3, KCNH6, KCNJ15, KCNJ2, KCNN4, KHK, KIF20B, KIF5A, KIFC3, KLB, KLHL10, KLK14, KRT16, KRT27, KRT3, KRT71, KRT72, KRT78, L3MBTL4, LAMA1, LAMA3, LAMC2, LARP1B, LCN12, LIPG, LIPI, LMNA, LPA, LRP5, LRRFIP2, LRSAM1, LTBP4, MANEA, MAP3K2, MAP4, MATN4, ME3, MIB2, MMAB, MMUT, MPST, MRI1, MRPL42, MTR, MYBPC2, MYLK, MYO16, MYO1D, MYO1H, MYO7A, MYOM2, MYT1, MYT1L, NAGS, NAT10, NDRG4, NDUFS1, NF2, NIT1, NKX2-6, NLRP7, NME7, NMUR1, NMUR2, NSD1, NTRK1, NUP98, OR10H2, OR13C2, OTOF, PAK3, PANK3, PAPSS2, PARS2, PCDH18, PCDH20, PCDHB13, PCDHB5, PCDHB6, PDE10A, PDE4D, PDE9A, PDK1, PFKM, PGK2, PI4K2B, PITRM1, PLEKHG4B, PLEKHG5, PLEKHH3, PPP1R12C, PPP2R3A, PRCP, PRDM9, PREP, PRKDC, PRMT7, PRTG, PTPN6, PUS7L, RAB7A, RASGRP4, RBM19, RCBTB2, REM2, RFNG, RGMB, RNASEH2B, RND1, ROR1, RPE65, RPS6KA2, RPS6KA5, RSL24D1, RYR1, S1PR3, SAMSN1, SARS2, SBF1, SCARB2, SCFD1, SCML4, SCN2A, SCN4A, SCN7A, SDCBP2, SDS, SEC23B, SERPINA1, SERPINA10, SERPINA6, SERPINB7, SH3BP2, SH3PXD2B, SI, SIGLEC10, SIM1, SLC25A30, SLC2A8, SLC3A2, SLC4A4, SLC6A15, SMARCAD1, SOCS3, SPIC, SPTBN5, SSU72, ST6GALNAC1, STARD6, STAT5B, STS, STYK1, TCIRG1, TF, TGFB1, TGM6, THAP7, THRA, TIMM44, TLL2, TLN1, TMPRSS9, TNFRSF13B, TNFSF14, TPP2, TPST2, TRAPPC3, TRDMT1, TREX1, TRIM71, TRPV4, TSEN34, TSPYL5, TXNRD2, UBE2L6, UBE2T, UHRF2, UNC13C, UPF1, USP38, USP39, VSX1, WNT9A, WNT9B, WRNIP1, XRCC5, ZBTB25, ZFP37, ZNF521, ZNF670, ZNF708, ZXDA
Column: mmc6.xlsx-with_structure-ILMN_Gene
Caption: 3,879 genes (Table S3) identified with the extrinsic and intrinsic PEER factors (Figure 5A; **Table S6**)  Table S6. SNV Analysis of Cell Lines, Related to Figure 5

Genes (388): A2ML1, AASS, ABCA1, ABCA8, ABCB8, ABCC2, ABCD4, ABHD6, ACADVL, ACLY, ACSS2, ACTL6B, ACTL7A, ACTN1, ADAD2, ADK, AFG2B, AGL, AGXT, AK7, ALKBH8, ALOX15, ALOXE3, ALPL, AMPD3, ANK1, ANKRD44, AP4M1, AQR, ARHGAP10, ARHGAP21, ARHGEF18, ARSF, ARSH, ARSK, ASPSCR1, ATMIN, ATP2A3, ATP2B3, ATP7B, B3GAT3, B4GALT6, BAIAP3, BMP1, BRPF3, BTN2A2, BTN3A3, C1QTNF2, C1RL, C1S, CA2, CACNA1B, CACNG3, CBS, CCR3, CCS, CD14, CD1E, CD207, CDH1, CDH9, CDT1, CEP120, CHAT, CHD8, CHDH, CHRNB3, CHRND, CIT, CLASP1, CLCN1, CLCN5, CLIC5, CLPB, CLPP, CMKLR1, CNTN5, COL14A1, COL22A1, COL4A6, COL5A3, CORO2A, CPAMD8, CPVL, CR1, CRB1, CRYBA4, CRYM, CSF1R, CTDP1, CTSE, CTTNBP2, CYP24A1, CYP2C19, CYP2J2, DAG1, DAPK1, DDO, DDX42, DFFA, DGKB, DHCR7, DHFR, DHH, DHRS2, DHTKD1, DHX37, DHX40, DIAPH3, DLX4, DMBT1, DMD, DNAH14, DNAJB5, DNAJC3, DOHH, DPP7, DSC2, DSC3, DSG3, DUSP5, DUT, ECT2L, EDEM2, EHD1, EIF5, EIF6, ENPP1, EPN3, ERBB2, ERBB4, ERCC3, ESPNL, EXOSC10, EYA2, F10, F13A1, F2RL1, F2RL3, FANCM, FAT2, FAT4, FCF1, FCN1, FECH, FLAD1, FN1, FOXA2, FOXE3, FOXP1, FPGS, FSHB, G3BP2, G6PD, GABRA4, GALR3, GCK, GCSH, GFM2, GGCT, GLB1, GLDC, GLIS3, GLP1R, GLRA2, GLTPD2, GM2A, GNA14, GNAL, GRB7, GRID2, GRIK2, GRIN2D, GRK7, GRM4, GRM7, GRM8, GTF2H3, H1-2, HACL2, HADHB, HAGH, HBG2, HDAC9, HERPUD1, HK2, HMGCLL1, HOPX, HPCAL1, HTR3A, HYAL4, IFT81, IGF2R, IGSF3, IL15, IL20RA, ITGA5, ITGA6, ITGAL, ITGAV, ITGAX, ITGB5, KANK1, KCND3, KCNH6, KCNJ15, KCNJ2, KCNN4, KHK, KIF20B, KIF5A, KIFC3, KLB, KLHL10, KLK14, KRT16, KRT27, KRT3, KRT71, KRT72, KRT78, L3MBTL4, LAMA1, LAMA3, LAMC2, LARP1B, LCN12, LIPG, LIPI, LMNA, LPA, LRP5, LRRFIP2, LRSAM1, LTBP4, MANEA, MAP3K2, MAP4, MATN4, ME3, MIB2, MMAB, MMUT, MPST, MRI1, MRPL42, MTR, MYBPC2, MYLK, MYO1D, MYO1H, MYO7A, MYT1, MYT1L, NAGS, NAT10, NDRG4, NF2, NIT1, NKX2-6, NME7, NMUR1, NMUR2, NSD1, NTRK1, NUP98, OR10H2, OR13C2, OTOF, PAK3, PANK3, PAPSS2, PARS2, PCDH18, PCDH20, PCDHB13, PCDHB5, PCDHB6, PDE10A, PDE4D, PDE9A, PDK1, PFKM, PGK2, PI4K2B, PITRM1, PLEKHG4B, PLEKHG5, PLEKHH3, PPP1R12C, PPP2R3A, PRCP, PRDM9, PREP, PRKDC, PRMT7, PRTG, PTPN6, PUS7L, RAB7A, RASGRP4, RBM19, RCBTB2, REM2, RFNG, RGMB, RNASEH2B, RND1, ROR1, RPE65, RPS6KA2, RPS6KA5, RSL24D1, RYR1, S1PR3, SAMSN1, SBF1, SCARB2, SCFD1, SCML4, SCN2A, SCN4A, SCN7A, SDCBP2, SDS, SEC23B, SERPINA1, SERPINA6, SERPINB7, SH3BP2, SH3PXD2B, SI, SIGLEC10, SIM1, SLC25A30, SLC2A8, SLC3A2, SLC4A4, SLC6A15, SMARCAD1, SOCS3, SPIC, SPTBN5, SSU72, ST6GALNAC1, STARD6, STAT5B, STS, STYK1, TCIRG1, TF, TGFB1, TGM6, THAP7, THRA, TIMM44, TLL2, TLN1, TMPRSS9, TNFRSF13B, TNFSF14, TPP2, TPST2, TRAPPC3, TRDMT1, TREX1, TRIM71, TRPV4, TSPYL5, TXNRD2, UBE2L6, UBE2T, UHRF2, UNC13C, UPF1, USP38, USP39, VSX1, WNT9A, WNT9B, WRNIP1, XRCC5, ZBTB25, ZFP37, ZNF521, ZNF670, ZNF708, ZXDA
Column: mmc6.xlsx-with_structure-Ensemble_geneID
Caption: 3,879 genes (Table S3) identified with the extrinsic and intrinsic PEER factors (Figure 5A; **Table S6**)  Table S6. SNV Analysis of Cell Lines, Related to Figure 5

Genes (92): ABCA1, ABCB8, ABHD6, ACLY, ACTL6B, ACTL7A, ALPL, ARSH, ATMIN, ATP2A3, BDH1, BMP1, CA2, CD207, CEP120, CHAT, CHRNB3, CHRND, CLPP, CMKLR1, CRYM, CSF1R, CTSE, CYP24A1, CYP2C19, CYP2J2, DHCR7, DHRS2, DHTKD1, DHX40, DIAPH3, DMBT1, DNAJB5, DSC3, DSG3, EDEM2, EHD1, EXOSC10, FBXO27, FCF1, GALR3, GCK, GCSH, GLDC, GRIK2, GRIN2D, GRK7, HYAL4, IGF2R, IL20RA, ITGA6, ITGAX, KANK1, KCNH6, KCNN4, LAMA3, LIPG, MAP4, MYBPC2, MYO1H, NDUFS1, NKX2-6, NSD1, PCDHB6, PDE10A, PDE9A, PFKM, PGK2, PI4K2B, PITRM1, PLEKHG4B, PRTG, PUS7L, RASGRP4, RCBTB2, RND1, RPS6KA5, SCFD1, SDS, SERPINA1, SERPINA6, SI, SPTBN5, TCIRG1, TLL2, TMPRSS9, TPP2, TRAPPC3, UBE2L6, UBE2T, WNT9A, ZNF670
Column: mmc6.xlsx-destabilising_lt_1_2850-ILMN_Gene
Caption: 3,879 genes (Table S3) identified with the extrinsic and intrinsic PEER factors (Figure 5A; **Table S6**)  Table S6. SNV Analysis of Cell Lines, Related to Figure 5

Genes (89): ABCA1, ABCB8, ABHD6, ACLY, ACTL6B, ACTL7A, ALPL, ARSH, ATMIN, ATP2A3, BMP1, CA2, CD207, CEP120, CHAT, CHRNB3, CHRND, CLPP, CMKLR1, CRYM, CSF1R, CTSE, CYP24A1, CYP2C19, CYP2J2, DHCR7, DHRS2, DHTKD1, DHX40, DIAPH3, DMBT1, DNAJB5, DSC3, DSG3, EDEM2, EHD1, EXOSC10, FCF1, GALR3, GCK, GCSH, GLDC, GRIK2, GRIN2D, GRK7, HYAL4, IGF2R, IL20RA, ITGA6, ITGAX, KANK1, KCNH6, KCNN4, LAMA3, LIPG, MAP4, MYBPC2, MYO1H, NKX2-6, NSD1, PCDHB6, PDE10A, PDE9A, PFKM, PGK2, PI4K2B, PITRM1, PLEKHG4B, PRTG, PUS7L, RASGRP4, RCBTB2, RND1, RPS6KA5, SCFD1, SDS, SERPINA1, SERPINA6, SI, SPTBN5, TCIRG1, TLL2, TMPRSS9, TPP2, TRAPPC3, UBE2L6, UBE2T, WNT9A, ZNF670
Column: mmc6.xlsx-destabilising_lt_1_2850-Ensemble_geneID
Caption: 3,879 genes (Table S3) identified with the extrinsic and intrinsic PEER factors (Figure 5A; **Table S6**)  Table S6. SNV Analysis of Cell Lines, Related to Figure 5

Genes (36): ALPL, ARSH, ATP2A3, BMP1, CA2, CHRNB3, CTSE, CYP24A1, CYP2C19, DHCR7, DMBT1, DNAJB5, EDEM2, EXOSC10, FBXO27, FCF1, GALR3, GLDC, GRIK2, GRIN2D, IL20RA, ITGA6, KCNN4, LAMA3, MYBPC2, NDUFS1, PDE10A, PFKM, PLEKHG4B, RND1, RPS6KA5, SERPINA1, SI, TMPRSS9, TRAPPC3, UBE2T
Column: mmc6.xlsx-destabilising_in_outlier_lines-ILMN_Gene
Caption: 3,879 genes (Table S3) identified with the extrinsic and intrinsic PEER factors (Figure 5A; **Table S6**)  Table S6. SNV Analysis of Cell Lines, Related to Figure 5

Genes (34): ALPL, ARSH, ATP2A3, BMP1, CA2, CHRNB3, CTSE, CYP24A1, CYP2C19, DHCR7, DMBT1, DNAJB5, EDEM2, EXOSC10, FCF1, GALR3, GLDC, GRIK2, GRIN2D, IL20RA, ITGA6, KCNN4, LAMA3, MYBPC2, PDE10A, PFKM, PLEKHG4B, RND1, RPS6KA5, SERPINA1, SI, TMPRSS9, TRAPPC3, UBE2T
Column: mmc6.xlsx-destabilising_in_outlier_lines-Ensemble_geneID
Caption: 3,879 genes (Table S3) identified with the extrinsic and intrinsic PEER factors (Figure 5A; **Table S6**)  Table S6. SNV Analysis of Cell Lines, Related to Figure 5

Genes (32): AAK1, ADAMTS13, ADM, ANO9, ANXA2, ATF3, ATP11A, ATP5MC2, BAMBI, CASP8, CCR3, CD3D, CDC14A, CDKN2C, CXADR, EGR3, ERBB2, ERBB4, ESR1, FOXE3, GHRH, GNB1, HSH2D, HSPA8, ID1, ID2, IL33, IL5, ITGAL, ITGB1, PRCP, SRC
Column: mmc5.xlsx-Sheet1-List_of_32_genes_with_outliler_expression_in_outlier_cell_lines
Caption: (D) Boxplots showing the expression values (vsn) of 32 out of the 38 genes (**Table S5**)  Table S5. List of 32 Genes with Outlier Expression in Outlier Cell Lines, Related to Figures 2 and 4

Genes (174): A1BG, AAK1, ACLY, ACTR2, ACVR1B, ADAM10, ADAM9, ADAMTS13, ADM, AICDA, AIF1, AKIRIN2, AKT1, AMPD3, ANO9, ANXA2, AP2A2, APEH, APOLD1, APP, AR, ARHGAP12, ARSB, ATF3, ATM, ATP11A, ATP2A2, ATP5MC2, BABAM2, BAMBI, BCL2L1, BID, BIRC6, BMPER, BMPR1A, BRAF, BST1, CAND1, CASP2, CASP8, CAV2, CCR3, CD14, CD151, CD1C, CD1D, CD3D, CD3E, CD59, CD9, CDC14A, CDC14B, CDC25B, CDC73, CDH12, CDK10, CDK2AP2, CDKN1B, CDKN2C, CDKN2D, CDT1, CEP192, CEP70, CFD, CHI3L1, CHMP2A, CHMP4C, CLEC11A, CLEC4E, CNOT1, CNOT4, CNOT6L, CNOT7, CNOT8, CPAP, CRADD, CRISPLD2, CSF1, CST3, CTDSP1, CTSC, CXADR, DERL2, DGKG, DGKH, DGKQ, DMRTA2, DNAJC3, DPP7, E2F1, ECM1, EDN1, EDNRB, EGR3, EIF2AK4, ELANE, ERBB2, ERBB4, ERCC1, ERP44, ESR1, ETS1, ETV5, EXO1, F2, F2R, FAF2, FCN1, FGF18, FGF2, FGF8, FLT3, FN1, FOXE3, FOXP1, FOXP2, FSHB, FUCA1, FZD7, FZR1, GBF1, GHRH, GHRHR, GHSR, GLB1, GLP2R, GM2A, GNB1, GNG5, GRK5, HDAC2, HES1, HIPK1, HIPK2, HMOX1, HNRNPU, HPSE, HPSE2, HSH2D, HSPA8, HTRA1, HUWE1, ID1, ID2, IFNA13, IL33, IL5, IMPDH1, IQGAP1, IRF1, IRF4, ITGA5, ITGA6, ITGAL, ITGAV, ITGB1, ITGB1BP1, ITGB5, ITM2A, JUN, LTBP4, MLXIPL, MPIG6B, MYC, NOG, PML, PRCP, PTPN6, SERPINB7, SRC, STAT3, TGFB2, TGM2, TMEM250
Column: mmc3.xlsx-175genes-This_is_the_list_of_175_genes_from_selected_gene_ontologies
Caption: (PEER 1) or PEER 9, or both factors, in at least one fibronectin concentration (**Table S3**)  Table S3. Gene Lists, Related to Figure 4The 4,573 genes correlating with PEER factor 1, PEER factor 9, or both in at least one condition; the 3,879 genes obtained after probe and gene identity filters; the 175 genes from the selected Gene Ontologies; the 98 genes from the selected Gene Ontologies that correlated with raw phenotypes

Genes (98): ACLY, ACTR2, ACVR1B, ADAM9, ADM, AIF1, AKIRIN2, AMPD3, ANO9, ANXA2, APEH, APOLD1, APP, AR, ATF3, ATM, ATP2A2, ATP5MC2, BAMBI, BCL2L1, BID, BRAF, BST1, CAND1, CASP8, CCR3, CD14, CD1C, CD1D, CD3D, CD3E, CD59, CD9, CDC14A, CDC25B, CDK10, CDKN2D, CDT1, CEP192, CFD, CHI3L1, CHMP2A, CLEC4E, CNOT4, CNOT6L, CPAP, CRISPLD2, CTDSP1, CTSC, CXADR, DERL2, DMRTA2, DNAJC3, E2F1, ECM1, EDN1, EDNRB, EGR3, ELANE, ERCC1, ETV5, EXO1, F2R, FCN1, FGF18, FGF8, FLT3, FOXP1, FOXP2, FUCA1, FZD7, GHRH, GNB1, GNG5, GRK5, HDAC2, HES1, HIPK1, HIPK2, HMOX1, HPSE2, HSPA8, ID1, ID2, IL33, IL5, IMPDH1, IQGAP1, ITGAL, ITGB1, ITGB1BP1, ITGB5, JUN, MLXIPL, MYC, NOG, PTPN6, STAT3
Column: mmc3.xlsx-98genes-This_is_the_list_of_98_genes_from_selected_gene_ontologies_and_correlating_with_raw_phenotypes

Paper: PMC6381787 (part 3 of 3)
